Gene lists read by software from the paper's tables and supplementary files (Rummagene). Names were converted to human gene symbols, whatever the organism studied; row order is not kept.

Genes (12): CCL2, CSF2, CXCL10, IL13, IL15, IL17A, IL2, IL3, IL4, IL6, IL7, VEGFA
Column: v1.xml-Table_4-Plasma_Protein

Paper: PMC4670612
